Paper: PMC8298819
Gene lists read by software from the paper's tables and supplementary files (Rummagene). Names were converted to human gene symbols, whatever the organism studied; row order is not kept.

Column: Table_1.DOCX-0-Gene
Caption: endosomal proteins, ubiquitination pathway proteins, and a gene related to Fanconi anemia complementation group (**Supplementary Table 1**)  Candidate deleterious variants in candidate genes for patient with broncho-esophageal fistula. Type of mutations: “Stop” indicates stop codon introduced, “mis” indicates missense variant, “splice” indicates splice variant, and “frame” indicates frameshift variant  Click here for additional data file
Genes (57): ACTN1 AP3D1 ARHGEF7 BOP1 CAD CDH15 CDK12 CNTNAP1 CSMD1 DAPL1 DIP2B DNASE1L3 DOCK6 DYSF EPB41L4A EPB41L4B EPPK1 HCN3 KIAA1328 KIF13A KIRREL3 KMT2C KRTAP4-3 LUC7L LUM MAGIX MAPK8IP3 MFSD2A MGA MPZL3 MROH1 NUP155 NYAP1 OR52K1 OTOG PHACTR2 PTPRQ QSOX1 RPL10 SAT2 SLC12A9 SLX4 SPEM1 SRFBP1 SYNE2 TATDN2 TBC1D30 TMPRSS12 TRPV6 TSC22D1 TSR3 TULP4 VAX1 VWA8 ZBED8L ZCCHC3 ZNF442
